Gene lists read by software from the paper's tables and supplementary files (Rummagene). Names were converted to human gene symbols, whatever the organism studied; row order is not kept.

Genes (336): SERPINA5, KRT5, HSPA8, MFGE8, HTRA1, OGN, PAPSS2, TGFBI, EZR, THBS4, SSC5D, NID2, AHCY, ATP5F1A, C8A, DPT, COL6A1, APOD, PRG4, KRT83, EHD2, RPL26, VCL, CALU, HNRNPA2B1, COMP, FABP4, ALB, GSN, IGFBP5, C8B, AGT, PYGB, TNXB, PRELP, ALDOA, MDH1, RPS9, CCDC80, COL1A2, SMOC2, MGP, PLIN1, F2, GDF10, SERPINA3, SPP2, SPTAN1, BLVRB, CAPG, NME1, KRT16, AHSG, CAVIN3, AK1, HRNR, C5, CKB, PLS3, ORM1, H2AZ1, OMD, LGALS1, HNRNPA3, PRKCSH, HPX, SERPINC1, ANGPTL7, UGP2, C6, UBE2NL, COL16A1, DSTN, SERPINF1, DCN, HAPLN1, APOE, ACTB, TPM4, LTBP2, APOA4, IDH1, PCOLCE, MAMDC2, GPI, ENO1, FBLN1, ASPN, COL14A1, RPL27, UBA1, PRDX6, TAGLN, ANXA1, PPIA, TPM1, TF, C1S, COL6A2, CNDP2, YWHAQ, NPM1, CFI, ACTC1, AMBP, PLA2G2A, MYL12B, FGA, GPD1, APOA1, MYH9, KRT1, SOD3, HSPD1, CA3, CA2, ATP5F1B, TKT, ITIH2, HBD, FBLN2, H1-3, CILP, RPL6, HSPB1, RPL18, TAGLN2, LDHA, PRDX2, GSTO1, VCAN, LOX, HAPLN3, CFHR1, CFD, GLO1, KNG1, A2M, GPX3, PCOLCE2, PPBP, THBS1, CCN5, CLEC3A, LMNA, TPM3, H2BC11, FGG, RPL4, MATN2, FHL1, VIT, ANGPTL2, COL1A1, PARK7, VIM, RPS3A, COL15A1, S100A4, HNRNPU, RRBP1, ORM2, BGN, LUM, ANXA2, SERPIND1, TALDO1, HHIPL2, ARHGDIA, ALDH2, PFKP, C1QC, CYTL1, CLIC1, GSTP1, FTL, CLU, FGB, PKM, DPYSL3, CILP2, KRT9, ANXA6, SERPING1, H1-0, PFN1, FLNA, PLG, PGLYRP2, CFB, COL4A2, MMP3, AZGP1, RPL19, MYL6, ST13, COL3A1, F13A1, KRT10, XRCC6, CD109, SLPI, ANG, FGFBP2, COL18A1, RNASE4, P4HB, HEBP2, CAPS, VCP, COL12A1, TPI1, HP, CHAD, CFL1, RPSA, SRPX2, VTN, COL11A2, LGALS3, RPS4X, HNRNPD, GAPDH, RNASE1, NUCLEOLIN, WDR1, OLFML1, HTRA3, LRG1, ITIH1, RAN, RARRES2, MMP2, TNC, TUBA1B, CFH, SERPINF2, PDIA3, PGK1, ASS1, TNFRSF11B, ALDOC, ITIH4, FRZB, HNRNPK, TIMP1, YWHAZ, A1BG, EEF2, PRDX1, EDIL3, ADH5, CST3, LDHB, COL4A1, SERPINA1, CRYAB, COL2A1, HBB, PLEC, YWHAE, ACAN, CKM, RPS14, HRG, PGM1, AKR1A1, CRYZ, MSN, TTR, KRT75, C9, CALR, PLIN4, GC, SELENBP1, ANXA7, KRT2, CLEC3B, RPS27A, FN1, AKR1C3, DPYSL2, ANXA5, SOD1, RBP4, FMOD, UGDH, ABI3BP, PPIB, APCS, EEF1A1, HMGB1, FBN1, C4B, PEBP1, FNDC1, AEBP1, CRTAC1, HSPG2, HSPA5, ENO2, HNRNPC, LYZ, CAT, EFEMP1, COL11A1, CTSD, SFPQ, TLN1, RPLP2, ANXA4, C3, LMNB2, MATN3, FTH1, HNRNPA1, AHNAK, HP1BP3, CAVIN1, PDIA6, CDH1, COL6A3, S100A6, HNRNPH1, RAD23B, TUBB4B, HSP90B1, CLEC11A, IQGAP1, MYOC, CP, CA1, APOH, IGLL5, ADH1B
Column: 12891_2018_2346_MOESM2_ESM.xlsx-Sheet1-Unnamed_8
Caption: The raw DDA data were searched against the human Swiss-Prot database (Swiss-Prot_**2**)  Proteins identified with DDA. Table containing all proteins with at least two unique peptides per protein and present in at least three of the samples that were identified in the DDA analysis. The table further indicates if the protein was found exclusively in articular cartilage, meniscus or in both tissues as well as which proteins that were selected for statistical analysis. (XLSX 42 kb)

Paper: PMC6267052
